Source: Rummagene, which extracts columns of genes from supplementary tables. Genes are given as human symbols even where the study used another organism, and not in the table's order.

Genes (47): TUBB KRT15 SOX9 NR2F2 OR2B6 KLF2 CASZ1 SLC12A2 CLDN11 PIEZO1 STIM2 ITGA6 ADAM15 RPN1 DUSP10 ZBTB46 SLC25A33 LY86 COG6 MAP2K3 WNT9B INSIG2 ATP13A2 ABO SLC45A1 CNTNAP1 PPFIBP1 FBXL20 POSTN HINT1 DIP2B FBLN7 NFIL3 HDAC7 EBF1 MEIOC NFATC2 DXO LEKR1 TGFBR3 ARID5B NEK7 MIDN ARHGAP6 ERG TGFB2 GJD3
Column: 42003_2022_4285_MOESM3_ESM.xlsx-GWAS_summary_statistics-Unnamed_6
Caption: We conducted a genome-wide association study of VV using the FinnGen data including **1**  Supplementary Data 1

Genes (28): LY86 POSTN WNT9B HINT1 FBXL20 CLDN11 TGFB2 MIDN CNTNAP1 LEKR1 MEIOC SLC45A1 ABO COG6 NFIL3 NEK7 ARHGAP6 SLC25A33 DUSP10 GJD3 ATP13A2 SRPX MAP2K3 PPFIBP1 ERG TGFBR3 KRT16 ADAM15
Column: 42003_2022_Article_4285.nxml--Nearest_genes
Caption: We conducted a genome-wide association study of VV using the FinnGen data including 13,11**2**  Summary of the VV lead SNPs for novel loci and their colocalized genes–SPSB1MFAP2NEK7TIPARPAFF4, HINT1, KIF3APOSTNARHGAP6

Genes (6): MFAP2 ARHGAP6 POSTN SPSB1 NEK7 TIPARP
Column: 42003_2022_Article_4285.nxml--Colocalized_gene_expression

Genes (21): GJD3 GJA8 GJC3 GJA4 GJB5 GJD2 GJE1 GJA9 GJB2 GJB4 GJA1 GJA3 GJB7 GJB3 GJA5 GJA10 GJB1 GJB6 GJD4 GJC2 GJC1
Column: 42003_2022_4285_MOESM9_ESM.xlsx-Conexins_and_their_genes-Unnamed_1
Caption: examined which protein-coding variants in 21 connexin genes associated with VV risk. Across the 4**7**  Supplementary Data 7

Genes (17): GJB6 GJB2 GJD3 GJB7 GJE1 GJD4 GJB4 GJA3 GJB3 GJA1 GJA8 GJA9 GJA10 GJC1 GJC3 GJA4 GJA5
Column: 42003_2022_4285_MOESM9_ESM.xlsx-Connexin_gene_coding_variants-Unnamed_7
Caption: examined which protein-coding variants in 21 connexin genes associated with VV risk. Across the 4**7**  Supplementary Data 7

Genes (26): HDAC7 KLF2 BTN3A2 ATF1 NEK7 TIPARP KIF3A COX14 HLA-A POSTN DIP2B SPSB1 ITGA6 PPP3R1 PPP1R18 UCKL1 HLA-G INSIG2 ARHGAP6 HINT1 AFF4 WHR1 FBLN7 PRPF6 PNO1 MFAP2
Column: 42003_2022_4285_MOESM8_ESM.xlsx-GTExV8_eQTL_colocalised_with_VV-Unnamed_1; 42003_2022_4285_MOESM8_ESM.xlsx-GTExV8_eQTL_colocalised_with_VV-Unnamed_2
Caption: VV loci and gene expression in etiopathologically relevant tissue types (i.e., adipose, artery, and nerve)1**6**  Supplementary Data 6

Paper: PMC9849365
